Paper: PMC11140907
Source: Rummagene, which extracts columns of genes from supplementary tables. Genes are given as human symbols even where the study used another organism, and not in the table's order.

Column: 13073_2024_Article_1347.nxml-Table_1-Gene; 13073_2024_1347_MOESM1_ESM.xlsx-Candidate_genes_Functional_Anno-Table_S1_GO_terms_KEGG_pathway_and_Uniprot_key_words_associated_with_candidate_genes_and_known_CH_genes
Genes (69): HNRNPU, SIX1, MAGEL2, GPR161, FGFR1, SLC20A1, IGSF10, ROBO1, SIX6, ARID1B, LHX3, SPINK5, SHH, POU1F1, NKX2-1, GLI2, FOXL2, TGIF1, ANOS1, GLI4, BMP4, FOXA2, ARNT2, BRAF, BLM, ZIC2, B3GAT3, SMCHD1, L1CAM, CHD7, NFKB2, SOX2, ZSWIM6, PNPLA6, HID1, HMGA2, LHX4, FGF8, RAX, SLC15A4, PAX6, HNF1A, RNPC3, OTX2, TMEM67, SOX3, EIF2S3, BMP2, HESX1, HHIP, KCNQ1, SPR, WDR11, GLI3, PCSK1, NONO, TBC1D32, PROKR2, TCF7L1, IFT172, NBPF9, RBM28, CDON, SIX5, LAMB2, SEMA3A, IGSF1, PROP1, POLR3A
